Gene lists read by software from the paper's tables and supplementary files (Rummagene). Names were converted to human gene symbols, whatever the organism studied; row order is not kept.

Genes (740): DLL1, RAP2A, SIX3, OPA1, F2, NUMA1, PDX1, PIM2, GJA3, HLA-DPB1, CARD14, LGR5, NOS2, UGGT1, RGCC, GBP7, NOG, CKAP5, IL2, LYST, SNCAIP, GFOD2, C1QA, DLC1, TAF1, AQP2, IFT172, CIART, SV2B, PHF5A, COL11A1, OTC, MYL3, NTF4, TBC1D20, DACT1, FGFR1, SLC26A2, SRF, TLR4, PCDH17, CAMK1, ZNF675, CAV3, IL1RAPL1, CAPRIN2, CLU, SNAI1, CYP4F22, SYCP1, EPX, RAB35, MIS18A, H2AB2, CCL7, MYH11, RAE1, KHK, MSX1, RET, SRSF2, ABHD10, RAD51B, MYC, NR1H2, MED24, GADD45GIP1, ATP6V0D1, IQCF1, VPS45, PFDN6, KNG1, PGLYRP1, SAA4, DNHD1, TRPC4, TBX2, FRZB, PRKCI, ATP5MC2, RAC1, TFDP1, KRTAP6-2, SLC18A1, SHC4, TNFRSF10C, CDCA8, KRT18, PTRH1, CHAT, TBC1D1, MEN1, RELB, CPAP, DHH, RPL22, OR10Q1, ACSL1, SLC6A19, LAMB1, SEMG1, GPA33, TIAM2, LMX1B, GALR3, H3C2, AKR1C1, CPEB3, RPL13A, TP53INP1, THEMIS2, XBP1, FYN, UPF1, RPL35, GSTM2, TBX15, FGD2, BCAP29, TNFRSF11A, GRHL2, TSSK1B, GPD2, RPL9, CERT1, ARRDC3, NEFL, SAXO6, ANAPC4, MTMR2, C2CD4D, UGT2A1, TMEM43, ADAM15, C2CD4C, SRI, POLR1C, PLA2G1B, PLCG2, IST1, IL11, PANX1, ITGAV, UNC5D, IL17A, CCL23, WNT3A, SPAG6, IRF9, PTX3, NEO1, SRPX2, WFDC1, CD69, TAPBP, NR4A1, E2F4, PTPN22, ESPL1, GABRA5, PARP1, NRXN1, PRTN3, FMR1, CTSG, ANO10, OR2L2, POLR1G, FLI1, SNRPB2, NPTX1, ACTG2, COP1, RPA3, NEUROD6, MGRN1, ATP5MF, ITGA5, ARV1, B4GALT4, ZBTB1, CETP, INO80C, KLB, AK4, EBI3, SIPA1, MYO5A, TLR10, PPP2R3A, PLK4, WIPF2, ZW10, ID3, APOE, DNAJC15, SCN3B, HTT, MAPRE1, FLRT3, PLA2G15, ABHD5, RPS17, CCL8, ERP29, MRPL36, PDLIM5, SNTA1, BHMT, GPR183, RHOD, GCGR, SLC9A4, PCLO, RPLP0, SIAH2, RHOA, PLAGL2, THRA, KCNJ3, KLF4, PAX6, TBCE, SLC9A9, SEMA7A, CYSLTR2, LHX1, IL1B, PCSK6, TAMM41, CELF3, BAK1, IL18, ZC3H14, H2AC20, PGA3, ETV2, HMOX1, NT5M, S100A12, PSMB1, MPO, SLC25A26, IQGAP1, TBC1D24, RHCG, ATIC, RPS28, PSD, APBB1IP, ROGDI, RRAGB, SPRR4, TUBB4A, BMPR1B, SULF1, NELFE, GJB2, DPP10, CNOT4, CPEB2, ATP6AP1, BIRC3, SYK, HS2ST1, PPIE, ATP6V1D, FABP7, HLA-B, PRKAR2A, CAPN3, RPS4Y1, DAAM2, PAFAH1B1, PLK3, CPNE6, BAMBI, MCAT, UBE4B, ETV3, ARSA, APP, CDC14A, TACR1, PPARGC1A, BMP10, TMBIM6, ADCY9, KCNE1, OVOL1, CAV2, SERPINB3, PTGES, DCLRE1B, SNF8, LEF1, TOR1AIP2, DLD, HNRNPK, CCL28, NYX, EPO, STAR, CORIN, PDE4D, SMAD2, FAM111A, GPAT4, SEC23A, GRB2, SSTR4, CCDC39, TYROBP, EIF2S1, RAB8A, ACAD9, TXNRD3, OR5T3, RAB36, CCN2, GATA4, AQP5, NKX6-2, HPN, PECAM1, SPMIP6, NFAM1, NOTO, CDC50A, VAMP2, KPNB1, PLEKHG6, MAP2K6, PSMC2, SORL1, BAZ2A, DUSP1, JUN, CARD19, DRD4, EIF3F, GPC6, ELOC, UFL1, COX7A2L, ATP2C2, NPFF, CXADR, COMP, RABGEF1, PML, MALSU1, NR1H3, SPAG16, TFIP11, SMG8, H4C1, GMFG, LAT, NEUROG1, TMEM100, PPM1H, PPARGC1B, CACFD1, IFI44L, PLEKHA1, HAT1, SHC1, BEST1, DHX9, AREL1, TRIP11, RBM5, COMT, EPHB2, SLC8A3, FGB, SLC5A10, PID1, CH25H, PSMC5, OCRL, HTR2A, INTS13, SNX2, FZD8, IGF2R, HOXC8, ATG5, BMP6, DRD1, ABCG8, HNF4A, BMP4, P2RX4, HRC, PSMA4, LPL, TCHP, CDKN1B, CYC1, SIX1, AMBRA1, SCFD1, MAD2L1, ZFYVE28, EIF2AK4, GAPDHS, ITGA3, CDC16, RPL23A, CDK5RAP3, MCRIP1, NNAT, NUFIP1, LZTS2, CDC37, APOA1, DNAH3, FMNL3, MSX2, DMTN, CYP8B1, FCER1A, TXK, POT1, SENP1, FIGN, ISCU, OR10S1, CDC50B, VPS37D, TSPYL6, NCK1, RPL32, FZR1, DGKH, ADRA2C, NUPR1, NKD2, CPSF4, PLOD3, GAN, PIP5K1B, PRMT5, RAF1, SAC3D1, MAPKAPK3, MAPK11, AK2, UBE2G2, PTPN11, SAT1, ABCF2, PIGK, HSF2, CYB5R4, AMPD3, GTF2H1, KCNQ2, CAV1, MYH9, SIK1, NUP43, SLC25A28, TXNDC12, PLXNB2, VLDLR, ASCL1, CHRM3, SMO, THOC1, PPP6C, SS18, TNFRSF4, TREM1, RBM8A, PLEKHH2, ALOX12B, NR1H4, OPRK1, RARB, FGF9, RUVBL1, L1CAM, CDK9, ITGA2, PNPT1, PIGP, TM9SF1, KBTBD8, RPL26L1, TRPC7, ERBB4, CEP120, PRMT3, MYO5B, MAG, SFN, CXCL13, TPD52, NRXN3, CARMIL2, PDE6C, GCNT2, GEMIN4, NDUFA1, FCN3, GHR, H3-3B, FGA, SLC28A2, CCNF, CACNA1C, SCNN1G, WBP11, SFRP2, FAM161A, RNF180, ADORA1, HIPK1, CERS2, MSGN1, GPER1, CCDC80, OR11L1, AK9, ABCA5, SOX4, SKIL, IFT57, MYLK, WDR35, USP28, TP73, MAFB, MTNR1B, TAB1, PFN2, USF1, KL, SPINK9, TCEAL7, CSF3, MC4R, DMRTA2, CHRNB1, DYDC2, PIK3R2, TAAR8, SLC12A7, PRIM2, H3C14, KCNK7, KLHL41, KCNH7, DLAT, AQP1, TRPC3, MAP2K1, ACTB, EFEMP1, SHH, SLC12A1, CDK5R1, KIR3DL2, PPARD, SNX8, GBP1, TFAP2A, TMEM201, CEACAM1, MRPL15, CD40, AQP9, VEGFC, NRIP2, TNFRSF10D, AP3B1, OR52N2, PTPRN, CNIH1, SELENOI, NPC1L1, SRGN, TTYH1, FBXW11, ANXA2, MAPK14, FASTKD5, PRKAG2, UBE2W, HAGH, PLA2G6, MSTN, RPS3, LAMP5, KIF18B, CD81, UCP2, CCL11, DMAP1, AMIGO1, IL33R, SHROOM2, ROCK2, ITGB6, OR5T1, LRRC8E, STAT2, ERBB3, LEP, STX4, GTSE1, ENG, NSUN7, FOSL1, RHOJ, NDST4, WBP2, ALDH1L2, ZNF462, ALOX12, VPS11, SPON2, KALRN, TTC8, TBC1D17, KIF11, GDF6, BRAP, EHMT2, SIDT2, CCND1, HOXB3, WIPF3, SERPING1, GCLC, VCL, TGFB1, RELL2, FGF18, IFNA16, POU4F2, EPB41, HRH1, NFU1, DMRT1, CRHBP, HAPLN4, CCL21, SELP, GHRL, CELSR2, RPE65, FOXJ1, NPRL2, RAB29, CIITA, SEH1L, OTUB1, ATRAID, STX5, GDI2, PAXIP1, GPX1, ITGA1, ANOS1, CHTOP, WNT7A, ADGRD2, SPICE1, GATA3, ARRB2, TRNP1, POSTN, PTPRZ1, SALL1, OR5AN1, NUP214, DRAXIN, NTRK2, FASTKD3, PPM1F, GALR2, THY1, LDHA, ST3GAL6, FIZ1, WNK1, CDC42, PKDCC, ZDHHC17, SDSL, ATP1B1, PDZK1, TNFSF11, DEF6, PJA2, TNKS2, DUSP12, KLRG2, KCNK1, HOXA5, HLA-DRB5, CHD7, DTYMK, AIPL1, DNM1L, CST9L, GLUD2, SIX4, SYT9, RAB34, JMJD6, NUP85, CHL1, PTK7, VPS29, PRDX4, PM20D1, GPLD1, NCOR2, GRIN3A, UGT2B10, PPA1, MMUT, ADCYAP1, CCR1, METTL21A, EDNRA, ST6GAL1, AKT1, FOS, SNX12, NDE1, ACER1, WWOX, PPP5C, GLUL
Column: pone.0200003.s006.txt--Unnamed_209

Genes (732): ARL16, SLAMF1, APOD, DLL4, DPP10, BRAF, HFE, CISH, TK1, ZIC3, PELO, S100A14, SESN2, WFDC10B, CEBPD, SLC30A3, DEFB105A, SIK3, KAT5, GNAS, CXCL9, SRF, PDXK, SERPINE2, PSMD5, S1PR1, REG3G, PPARGC1A, APOM, SEMA7A, NHERF1, NOTCH2, CPA4, RAB3GAP1, MED1, APRT, SETMAR, SMAD4, RAB25, TBX1, TF, IRF4, ACSS1, CANT1, TSPY2, RTP3, CYB5D2, VASH1, RRAGC, FGB, OR6T1, OPN4, SERPINA6, KIF4B, SETD2, ADNP2, LCLAT1, DHX38, UBE2V2, GCNT4, PHACTR4, OAT, POU2F3, SLC35C1, SETX, SPRED2, NLRP2B, SMURF1, SHROOM3, FGF1, EXOSC6, NEFL, SINHCAF, VAMP7, SLX4, CYP4F12, TNPO1, ITGB2, EZH2, ACSM6, PLCG2, MYC, VPS33A, FGR, TBL2, PPP3R1, ATP7A, RPL39, TRIM11, EGLN2, TRPM6, AKR1C2, WT1, ORC1, FZD5, GRB2, ANK3, RPS27A, IQGAP3, LCK, KCNAB2, EIF3G, CDC20, WNT10B, IL6ST, SEMA3E, MSMO1, RAMP3, SSTR2, PACRG, RPS4Y2, RALB, UBTFL1, MSH2, TG, ACADVL, HDAC9, PLXND1, RREB1, CYCS, GABRR1, HOXA3, LBX1, ANKLE2, PRKCA, CACNB1, POC1B, WIPF3, CRB3, MVK, EXOSC8, IL1B, RDH10, MGAT1, INTS13, PSMA8, GRIK3, HLA-DRB1, TTC9, CCM2L, PITPNA, UQCRH, VAMP8, BCL2L15, GLUL, CETP, FSHB, TRAF4, PMF1, EPHA7, FRS2, MTBP, ATP6V1G1, DUSP19, KIT, MTERF2, RFC2, IL21, SLC1A2, SIAH1, EDAR, H4C4, NSD2, ARFGEF2, PAXIP1, OR11G2, MLLT1, FABP5, PCGF3, CPB2, MRPL46, CYP1A1, IRX5, ALDH6A1, IFNA8, MYOG, UMOD, OSBPL9, OR5T2, PLEKHG6, TAL1, STUB1, STX17, SGMS1, SERPINB1, PDGFD, PLXNB3, SLC18A3, MAG, CCL25, MIB1, CCDC66, DLGAP1, SIRT2, PRMT7, SYNGAP1, DUOX1, RANBP1, HCN3, RNF113A, PSMD2, TWIST1, NPEPPS, PSMB2, DYNLL1, IL27RA, POU5F1B, MUC2, KPNA4, ABCG1, CDX1, VIL1, CHMP2B, KIF18B, OR10G7, FBL, OR10A4, WWOX, NKX2-6, SLC44A4, RAPGEF2, WFDC6, RPGRIP1L, PCDH7, SPARC, CEP55, CYB5R1, CAPRIN2, CRTAP, TNS2, KCNJ11, OR56A4, ANKRD1, H2AC20, TGFBR1, CXCL2, EIF4A3, RAB5A, OTOF, KCNMA1, CHRNA10, DLC1, MPC2, OR2W3, CFTR, GSK3B, SLC12A3, NOCT, ATP6V1B1, HMBS, ACKR3, MAP2K1, RPA2, DMBX1, CANX, ROR2, P2RX7, CBFA2T3, TJP2, CCL5, ZAP70, SLCO1B3, LSM14A, CD86, IHH, RPAP2, ATP6V1D, PRKAG2, SLC47A2, ADH4, FGF12, ABRA, DLGAP5, NOL3, ILK, PDXP, BAIAP2L1, GBA1, CAMK4, HERC5, F2, COL5A1, GATA3, STING1, PIK3R1, CEP57L1, PFN1, TMEM100, RPL31, CUZD1, NFASC, DUSP22, DSC2, IL6, IL20RB, THRB, KCNAB1, SNX2, KIF14, KDF1, RNF139, FAS, NR4A2, MAEL, JUND, MED12L, PASD1, PAFAH2, JAK1, MRPL47, SLITRK6, ST8SIA3, SPTB, SPOP, CHRNA4, MIF, VPS36, FBXO21, STAC3, STXBP2, SF3B1, SLC12A1, CACNA2D3, GNAZ, INSIG2, CSKMT, NLGN3, PSMB8, UNG, SH3GLB1, PSMB1, RAB3A, LAT2, EDN1, TNFAIP3, TGFBR3, RNF6, RARRES2, CCN1, UNCX, RC3H1, PRDM7, HNF1A, CTSZ, CAV3, BRK1, ENTPD6, HRNR, PRKCH, FOXB1, TRIL, KLF2, APOE, GNA11, GLI2, CCL3L3, LDB1, NRP1, POU3F3, PRMT5, HMGCS2, UCN, AKAP9, ANO1, UNC13D, BBS5, HOXC13, ARSB, TSPAN17, NMB, ZNF205, ABCA1, RPS18, SLC40A1, HDAC1, FBXO10, C1QBP, ALDH1L2, H2BC1, ITGB1BP1, FGFR4, HSD17B3, ANAPC13, EHMT2, KCNJ9, H3C4, NTRK1, PTGER4, VEGFA, FGG, CYP11B1, SLC1A1, KCTD18, GPX1, DNAJA1, HNF4A, TBX6, NRP2, OLFM2, MDM2, PON1, PGAM4, HNRNPL, SLC67A1, ATP10D, FKBP1B, PRKACG, LMNA, PPP1R9A, MYO5A, CHAC1, TPRA1, SLC4A9, SAMM50, FZD6, NR2E1, LAIR2, FYN, CCNT2, ICA1, NBN, SLC16A1, CMPK1, TCF7, MYO16, TEX14, ACSL5, RPS7, PPT1, FCER1G, HASPIN, RBM4, DNM2, PITX2, STIM1, ATR, CAP2, DNAJC3, RNF185, TCTN1, AGTR2, STARD9, CTNNB1, WIPI1, MTERF4, DHFR, STAT3, NUAK1, SNAI1, AAK1, NLGN1, ERCC6, PNPT1, RIMS2, CHRNB1, TENM2, DNA2, MAPRE1, TONSL, SPAST, NUGGC, ESRRA, SGK1, CRIPT, GAS6, PRLR, ZNF385C, ARID5B, GNPAT, GHRL, DMD, ITGB6, PLCH2, RPP14, MEFV, CNOT4, KCNQ1, SLC35B3, PSMD4, PHGDH, SFRP2, SNX12, PF4, OR51B5, ELF3, DTX1, PRRT1, HSPA8, HNRNPD, VAV1, SYTL2, RAD50, ZNF212, PSMC6, FGF2, DEFB135, CCND1, NSMF, SLC30A2, CA2, TP53, STOM, APBB2, SYT3, PRAMEF22, KLRC1, CD6, MOCOS, MTMR7, HSP90AA1, SERP1, IL17REL, HLA-DPA1, CRH, SCO2, KDR, PHB2, SFRP1, KCNE1, SLC25A4, KIFC1, ROPN1B, CERS5, IPPK, STK4, LBP, IFNG, F8, ABT1, SOX4, RAB5C, BMF, YIPF5, SRCIN1, DUSP21, NCOA2, ICMT, CLTC, PRKDC, RARA, FZD1, IL22RA2, FOXO1, PTGER3, CNIH2, OR5B17, OCA2, DENND5A, MRPL33, SLC25A31, GPCPD1, ZNF280D, MAFG, CAVIN3, CRX, ACTR2, ADCYAP1, S100A8, SLC38A7, CTNNBIP1, NOS2, TTYH1, LAG3, ABHD5, SHISA9, CNR2, PCSK5, GUCY2F, STAT1, MPST, CPN1, RNF128, MSRB3, DAPK3, MYO1C, EPHA2, CALM2, RCC2, EFNA5, WNT3, SERPINE1, CTSV, SOX9, SLC26A1, EIF4EBP2, ARF1, SIAH2, TARDBP, ARL6IP5, DLL1, LIG4, ACTN1, UQCRHL, PACS1, ZSWIM9, CFL2, OR8K1, ADSS2, BICD1, NUP153, MAP2K3, TUSC2, ARHGEF1, MAPK14, TUBA4A, ALS2, SNAPIN, MAGI2, RPL21, S100B, ATP4B, STAT5B, BCL10, CDK9, ADNP, PTEN, RAMP2, GLI3, PLEK, GANC, CALU, NUP93, SULT2A1, CTTNBP2, NDUFB9, MRPL44, GHSR, LYN, VIP, FURIN, GSTM2, UNC50, VAPA, KRT27, CUL4B, OR10G2, CCDC39, SUPV3L1, CCDC63, PKD2, SLC6A15, CCNC, ANXA1, NDUFA13, KIF15, KPLCE, AK3, GPX6, DRD2, MYOCD, P2RX1, FEZF2, WNT4, REXO2, DCTN2, AGTR1, IL2RB, CPLX2, RPL27, THY1, SPOCK3, SMUG1, ABCD3, CDH4, PFN4, ABLIM3, TFPI, GNB1, TEP1, ABR, SNAP23, NCK2, IGF2BP3, PPARD, CHRM3, SKA2, GDF3, RAB7B, GATA1, IL3RA, RAB31, HRAS, NMT1, TTK, PLAU, MLLT11, PIK3CG, DRD3, GJA1, CCN2, IFT54, MOB2, NPR1, VAMP3, CSPG4, RAB38, ACTL6A, ANO2, GPLD1, UBE2V1, LMNB1, DIAPH1, H3C2, BST2, PTAFR, CLN3, XPO1, TAS2R60, SERPINB9, PGLYRP2, IL9, ATP6V1H, KCNB2, CD36, GRHL2, RAX, NOX1, ZBTB1, GFPT1, NRG1, PPP1R1B, DMRT1, TXK, COL7A1, ESPN, PIK3CA, INTS8, VAV3, UGT1A3, FRMD4A, SLC26A2, RPGRIP1
Column: pone.0200003.s006.txt--Unnamed_210

Genes (727): FGR, SOX11, IFNA4, PSMD6, SYT8, PDE4D, CCT6B, AGER, NR2E1, P2RY1, ROM1, TP53INP1, GGT7, TADA2A, CNTN4, VCP, OR13C4, GLA, CCL19, GAK, NDST3, POMC, S100A5, WFIKKN1, TSSK2, CANX, CHMP5, MIB2, GPR4, PRKCI, RRAGC, SYTL4, TAF11, SLC25A52, AIMP1, RHCG, IFNA6, ACTN2, ITGAX, MRPL58, CCNQ, PSMB3, ITGB1, KLRC4-KLRK1, LMNA, SNX12, MAGEA2B, TNF, RIC8B, NCAN, RAC1, LGR4, IL31RA, UBB, OR13J1, ANP32B, OR56A4, PSG9, RPGRIP1L, LAPTM5, TPR, POLE, CLCN5, CCL7, ARRB1, SLC25A14, UGT2B28, UBIAD1, BMP2, ATF5, PTPN5, KLK6, COXFA4, MAU2, LMO4, CNOT6, NRCAM, NCK2, SLC20A1, PNPLA5, LCK, INHA, GTSE1, CD3G, CAV1, MAPKAPK2, SLC41A2, PIH1D1, CHRNB3, CALCOCO2, STMN4, NOA1, C1QB, SRSF11, HIF1A, RIPK2, MAD2L2, FASLG, NMU, SSTR1, ATP5MF, YWHAG, FGF20, PRKAA2, PRKAB1, TPM1, PPARGC1B, TRIM6, KCNJ15, ACVR1B, VCL, BMP7, SMAD4, TACC2, HSPA9, PTPRF, DERL2, TYRP1, ATG9A, TNFRSF1A, PRDM9, TNFSF14, HAUS6, SETDB2, MYL2, DBNL, CRADD, EDN1, PPP1R9A, IL1B, ABRAXAS2, ARHGAP44, CAV2, BLOC1S5, EXOSC2, STIMATE, SFRP1, HAUS2, TIRAP, L3MBTL1, CHST11, TBC1D7, TUBGCP4, EDNRB, CCL11, SUV39H2, AMOTL1, ZNF431, CACNA2D4, ACOT2, RPL6, GUCA1B, INSR, RHOU, E2F8, IRF8, TOP2B, KCNN3, RPS13, ATP1A4, TRIM67, TBCC, CHRNA3, MUL1, SLC38A10, BHMT2, ANK3, BEST1, NDN, SLC41A3, SPTAN1, GPR52, ELP3, IGBP1, CTNNB1, CCL5, MTMR3, CRTC1, TRIM38, PTBP1, CABP4, PTDSS2, PLXND1, GPLD1, PITX3, MAEL, GSK3B, EIF3H, TBX21, IKBKB, MPV17L, RPS9, ADORA1, CXCL16, DNAI1, GGCX, SMURF1, INS, PER2, NUP188, ZNF165, BHLHE41, ACIN1, SOCS3, OR2G2, LGSN, CTLA4, COL4A3, RYR2, COL7A1, SNAI2, DUSP8, DIRAS1, GPC3, PTGDR, SNX9, SCN10A, AP2A2, IL3, ITIH3, TAF8, ACD, SOX7, IDE, CPNE1, FBXW11, ESPL1, VAMP2, EPDR1, PSMD3, PRKCZ, OR4N2, KLRD1, SNRPN, MTRF1L, AKT1, MEGF8, EPAS1, STX3, ANAPC4, ITGA5, ATXN7L3, PIK3CB, KLHL20, SV2B, EBAG9, PBRM1, DNM1L, RBPJ, VSIR, SHROOM1, ORC3, TICAM2, MAD2L1, ACAP3, RAB20, DNAAF1, PTPRR, PPARA, C1QTNF2, JUN, DACT3, TMPRSS15, CPAMD8, MYOD1, NUBP1, CDK2, MT2A, IL6, FAXDC2, MSMO1, RAB3GAP2, PLD1, MACROH2A1, RXRA, CLCA1, CERS1, BCL11B, GATD1, MEIS2, SIK1, MMRN2, POP1, PTK6, PPP1R12A, GALNT12, RPS27A, LRFN3, IFITM2, PTPN23, RETN, PPARG, IFRD1, TMF1, NOTO, NPAT, PLA2G5, IQGAP2, PPM1A, GOLPH3, PTGER4, ANKLE2, CHD4, RNF125, RASGRP1, AMBP, PIDD1, DNAJC3, RBM8A, SLC7A14, XPOT, WNT5A, IGFBP1, PDGFRB, CSNK1D, WDR44, KIF22, PRDX5, SHANK1, PEBP1, CELF1, CALCOCO1, DLX3, GHRH, DUSP5, RPL28, MYO1F, DEFB136, DLL3, PASK, CLCN6, KCNIP4, MINPP1, ADAMTS1, VAC14, CYP27B1, DEFB106A, LPCAT1, RAB27A, FCER1G, PRKCE, CHRNB4, OR5M8, CDK5, TBC1D8B, TLN1, GREM1, WNT10B, IFI16, XPO5, S1PR3, RAP1GAP2, CORO1B, GPR152, SERPINE2, GPER1, POT1, TREM1, ATP5MC1, ECH1, PIK3CD, SNX3, CHD3, RYR1, RIGI, EXD2, GRSF1, BACE2, OR5M9, STAM2, HRG, NEUROD2, RAB26, MPHOSPH8, CDK1, ATP4A, CAMK1D, NAA16, CPQ, ITSN1, IL33R, CASP1, STX7, UBE2O, CHRNA7, HSD17B1, KCNE5, SLN, PLEKHA5, MYH7, E2F5, RASSF2, PTPN22, NEK2, HMGCS1, FOXC1, SENP2, BMPR1B, PSMC1, CSTF2, KLF9, ECE1, ETV6, FGF10, NOS1AP, SLC30A8, ORM2, CLDN8, ASPN, PRPS1, FBXO5, SPINK5, CACNA1H, CSNK1G1, NPM1, STAT5B, NEFM, CNR1, FRS2, PRAMEF17, GSC, FBXO2, PPP1CA, VAV1, CAMK2D, VIL1, AICDA, DAPK3, ARHGEF2, BCAP31, CLASP1, SPX, SNAP47, P2RX7, CLEC12B, UVRAG, FKBP1A, NUP107, TTC8, GATA4, PGGT1B, NR0B2, ETFBKMT, ZFYVE9, INPP5D, CLTCL1, MAP4K2, ADCY1, GLDN, P2RY13, FLCN, CHRNA1, MIS18A, EBI3, PAFAH1B2, STK3, TRPV2, TLR9, CYP2E1, DHX35, TAF10, IRX5, DENND1A, PAX2, SEMA6C, SLC26A4, ARPC5, NR0B1, USP38, FER, PGA4, ARIH2, ABCB11, PKLR, STRC, TMBIM6, RANBP1, PSMA7, SUPV3L1, MTR, DLL1, RPS19, NUDT1, UBA52, HPRT1, ZNF639, RPS3, SFRP2, NUP210, ETFDH, TAOK2, DNMT1, PHF5A, NCOA6, PTGS2, MAP2K3, ATP8B4, SLC44A5, TLR4, TNIP2, DRD1, SLC11A2, TFG, PRODH2, SLC6A3, RFX4, PRPF6, MYH8, RBFOX1, OSR2, NLRC4, IL36R, RIC3, H2BC13, VPS52, UGDH, SHANK2, PRKACB, PDK4, PPP6C, GRIK2, ATP13A3, RFC3, CNGA1, HLA-DRB1, RAPGEF1, MIA2, PRSS21, NEDD1, DMRT3, ABCB9, RER1, FOLR1, ABCB6, MLH1, UBE2NL, CTNNA1, HTR3B, SBDS, MUSK, VPS11, ALK, DNPH1, SEC61A1, SLC2A4, ANAPC7, SNX16, MYH14, SLC1A2, LAMA3, AKAP8, FZD3, ARRB2, OS9, CTSZ, MEIS1, BDKRB1, KCNK1, SKI, PSMA4, NCOA3, ANXA4, CCL18, GATA1, ADNP, DEAF1, SMG5, ARPC1B, MAPK14, JAK2, WDR46, PTTG1, CSRP3, PDCL3, CD163, UBE2W, A2M, THOC7, NR2F2, LRP6, NLRP2, TENT2, ANXA1, RAB40A, EDA2R, APOC3, TOMM20, UFD1, H4C4, CLEC7A, FGFR4, CALM2, GDNF, SMAD2, DPAGT1, KIF26B, RPL7L1, CNOT9, OR5A2, FGG, CKAP2, STAT5A, HOXC4, GIPC1, RABEP1, CD2BP2, GPR37L1, STS, FGFR1, HSPH1, CSK, SLC6A9, NUDT14, RADX, SLC22A16, MAP4K1, CDC14A, PSMB10, ST3GAL5, TRIM32, HSD17B12, ROR1, INSRR, IL24, CALR, CRYBA2, NMBR, KCNG2, HOXA10, STC1, BIN1, SNX19, LTC4S, NDUFA3, LRTOMT, SCGB2A1, KNG1, ANK2, NANOS2, ATP5F1D, KCNJ3, SNAPC3, IGF2, PSME2, MAP2K6, PBK, FBXW7, PSMD10, CALM3, AP1M1, SLC26A1, IPMK, PIGP, DRD2, TMEM65, PTPRJ, OR2L2, SCN5A, CD38, KCNK6, RORA, SPON2, DHFR, PRDM1, RNF43, SLC25A38, SHC1, PIGT, STX5, MDFI, PON1, PIK3R6, KLC1, FTO, GJD3, BAG4, ACHE, STEAP3, IL13, RPRD1B, PRKN, CHRM2, MCU, ABCG1, CPS1, TYROBP, PPARGC1A, MASTL, FAR1, YAP1, EIF4ENIF1, GRM6, OR6A2, NUP37, MARCKS, DAG1, IL22RA2, SAMM50, PRNP, IDI2, BET1, OR4D5, IMP4, CDC27, SFR1, EVL, MGST1, AREG, IDO1, HEXB, LBP, PPA2, GABRA2, PATL2, CXCR3, PGAM2, DENND4C, ATP6V1F, CTSH, CLIC1, RAB31, CORIN, CAPNS1, RNF40, GSTP1, ZDHHC8, NYAP2
Column: pone.0200003.s006.txt--Unnamed_211

Genes (734): SNX6, PSMC3, TLR4, RAD51C, NUBP1, TAOK1, RIPK1, MAP2K6, C1QTNF2, GCN1, PGF, MTHFR, MMP9, PAX6, TP53INP1, RPS6KA5, MTHFD1, DTYMK, ADORA2B, ZNRF3, WNT4, NOS1, APOE, SELE, PRKCQ, MLXIP, TLR3, PRKAR2A, SH2D1B, NLRP3, GLI2, TUBB3, GHRL, MRPL20, PLA2G5, SAR1B, PML, CASP12, NSG1, PPP2R3C, ZBTB17, LARP1, RPS7, UBE2J1, PLPP3, OR5B21, GRIA1, CELSR2, RAB8B, SYK, AP3S2, CNTNAP1, AKAP5, HSP90AB1, MAPRE1, PIK3R4, UFD1, PDPK1, MVD, RPS20, LAMP5, ATP1B1, APOH, ASAP1, CYP2E1, SLC11A2, SMAD4, SLC9B2, FAM161A, SMARCD1, WAC, ESRRB, PLK1, OLR1, OR5AC2, MSMO1, NACC2, EPHB2, UBL4B, TMEM106B, PBX1, CISH, FBLN2, CLDN16, NUP214, PSMA8, PDX1, KLK5, STARD3NL, SULT1E1, CWH43, PINK1, PIPOX, SGCB, CDC50A, BCR, PTGER1, SPINT2, LAT2, THRB, DRAXIN, FRZB, NME1, KDELR2, SDC1, GOLGA3, UBE2L6, IL12A, GCDH, P2RY6, TTYH1, ENDOU, SYT12, DENND2A, ITGB7, DDIT3, CELSR1, NKX6-1, ARHGEF7, KCNH2, TP53, KCNE5, ONECUT1, FNIP1, SLC9A7, BIRC3, SSTR3, STAT1, SLC37A1, PCOLCE2, KCNS1, DLX3, CCNY, CLTA, CPA3, IL23R, NHS, UBE4B, WNT5A, GRM5, CHRNA7, LRRK2, AGO3, PIGT, NECTIN2, PPP1R12A, EHD3, MYH10, CBLC, LPCAT1, MED30, RBCK1, FADD, RHOQ, CALR, ABL1, PICK1, OR6Q1, EXOSC6, NPHP4, MAL, NUDT9, CNBD2, GFRA3, GLI1, MAP1LC3A, FGG, HELQ, RPL22, THOC5, EGR2, DUSP5, TRIM59, NRG1, WNT5B, TRMT5, PRDM9, CAPN2, TSC22D2, XBP1, UHRF1, PEX12, STRAP, POM121, GABRR1, DACT3, CLIC5, ARHGEF18, TNFRSF13C, COL1A2, TBX3, ATP6V0E2, ALDH7A1, SPTLC2, CTNS, PTK2, ADAMTS16, SYNJ1, SPINK2, MGST1, CHMP1B, EIF3I, TMT1A, CYP26B1, IP6K1, CXCL16, DIP2A, AKAP8L, CH25H, EGLN3, MTMR1, ARID5B, TRPV4, DRD2, MDFI, HEY1, NF1, ROCK1, RPL19, CYTH1, C1GALT1C1, ALG5, ADCYAP1, INSIG1, RPS28, LAT, INTS5, TGIF2, PRMT5, RPS6KB1, SERPINA12, C6, OR2W3, SMC3, UGT1A7, CCDC62, UBE2S, GHRH, P2RY12, TICRR, UTRN, ARHGAP11B, N4BP1, B4GALT3, HBA1, PRKAA2, CCL22, YWHAH, IQCB1, PPP3CB, CASP6, SCNN1A, POU1F1, SLC3A2, STAR, AKR7A2, CRTAM, VPS11, TBL1Y, MYLK2, NRXN3, CCL3L1, BRAF, HMGB1, CUL3, RABGAP1, IDH3G, CXCL9, IL6ST, CLIP1, PGLYRP1, RPL13, DMRT1, APEX1, SLC29A1, NDUFB3, NCAPD2, ARF3, FGFR1, LAMA2, RPS17, NTF3, DUSP8, HLA-DRB5, COMMD9, NUP153, RGS2, RALGDS, NUP85, PIGH, CREB1, SATB1, PRKN, BSG, RNASE6, CDK9, CLIC2, TLR9, CCL19, DDX51, XPO1, TEK, UQCRH, ITGAM, SNX18, PIK3CD, PKD1L1, DNAJC13, BLK, CBX8, SRSF4, GCLC, IGFBP2, AAAS, RARA, OR9G1, NDUFS1, CTRC, VEGFA, WASHC5, GPR158, BCL2, AKT1, GNA13, SNCG, STARD9, EPYC, ZNF626, CYP2U1, FAXDC2, GAB1, PPP2R1A, POR, PLCG1, NLRP12, TXLNA, CYSLTR1, SLC67A1, CDC34, GRB2, TLCD3B, ANGPT4, MRE11, NPY, ARFGEF2, KLF2, SHANK1, AMBRA1, ANAPC16, KCNK2, SLC1A3, MORF4L1, B9D2, PSMC2, KIFC3, OBSL1, SVOP, CFAP20, RASGEF1A, VAMP3, CIT, B4GALT7, MAP6D1, GNPNAT1, SLC9A1, RSPH1, SMAD2, CHMP2A, CHAT, FOSL1, P3H1, IRF3, ROR2, SLC39A10, ETF1, TNFRSF11A, TNIK, BMP4, GDF2, COG5, ENPP6, MGARP, LRP6, CLDN17, CATSPER2, TLR1, CX3CL1, PHB2, ST3GAL6, CHD7, CTSB, THY1, SREBF1, SNCAIP, LCE5A, CCDC28B, BUB3, SELENOW, APOC2, ATP6V1B2, DNM1L, NAPEPLD, WASF3, CAPN1, PHKA2, PDGFRB, ZPBP2, SCN3B, SMAGP, PRELID1, DAB2IP, CXCL3, LGALS9, SERPINA9, HMGCR, NCKAP1, SNAP29, CRHR1, PSMA3, WDR33, AP2S1, KIF21B, PYDC1, PAK2, USP6NL, OR5A1, LCK, IFNA8, CIDEB, RAB35, PSMB4, ETFA, MTERF1, USP17L2, PIGU, SLC44A3, ADAM8, SLC24A5, HMGA2, FAM184A, RPL37, SYNJ2BP, MECP2, ATP13A1, GRM6, STAT5B, NTSR1, MGAT3, FZD1, EBP, TES, CDC7, DENND2B, CHAMP1, DNMT1, SLC27A1, NCOR1, GSK3B, MAP3K9, RPL7, PSMB11, SLC18A2, LRRC24, KIR2DS2, EPHA2, CLN3, RPL13A, CERS2, KIF19, RPS27A, FGF12, PTPN2, INPP5K, SOCS7, KCNC2, UACA, SEMA3G, CFTR, OGG1, GIGYF2, GSTM2, CTSD, GPX1, UBQLN1, MAFF, OPN1MW2, CCL2, PIGR, RALB, WNT3A, RNF25, HECW1, TNFRSF1A, ARSL, RBP3, ARL14, PFKM, SPIN3, PHACTR2, CENPB, PITX2, PLN, HNRNPK, METAP1D, RPP40, PSMC5, H3C3, KLF7, RUNX2, OR52K2, CSF2, TBPL1, TMEM203, KCNJ8, FZD4, NDEL1, POU4F2, BAD, CD274, CAMK2D, HSPA1A, HSD3B2, HSPD1, PRPSAP2, RGS8, RASGRP1, WDR6, KCNC1, IFNA4, DUS3L, CLEC4D, PAK6, SIRT2, PYM1, ATP5PB, NAPRT, CHST14, GRIN3B, FYN, ATP8A2, PAX5, RBX1, GPR68, HPS5, KATNA1, KLC1, BAHD1, PIP4K2A, CDK5, RFTN1, LGALS3, RPS6KA3, UBE2D3, ACSM4, PMPCA, SOX9, AMBN, SNIP1, CACNA2D2, KLHL22, CTSA, CHST8, EYS, IZUMO1, TUBB4A, MAPK8IP1, CHD1, AP4M1, LDLR, DNAJA3, FGF7, LDB2, BAX, TOM1, DEFB107A, MYL5, GAL3ST1, CAV1, IFIT2, CDH13, BTBD9, AKAP12, AARS1, H3-4, CARMIL2, SFRP2, NAPA, VPS13C, DYNLT3, S100A6, SLC25A47, DRD4, MAPK8IP3, CNR2, ERCC4, SLC25A31, CARD11, TIMP1, CEP57, VAMP2, STOML2, SNCA, VCAM1, EDNRB, ITGA5, RPL8, CLDN1, C1QC, PAQR3, AGRN, AKNA, PIK3R6, BBIP1, RXFP3, SLC10A5, PLA2G3, INPP5D, NUDT21, CNN1, JAK2, OTULIN, SLC23A1, PTPRR, ADGRL3, CTNNB1, WNT11, TOR2A, BBS4, NDUFA13, MTBP, COL1A1, PMS1, GABRA2, PKLR, PRKCD, SHMT2, PSKH1, PSMD10, PCNA, FAP, PTCH1, KRT35, H2BC9, OR51B5, PTGER2, INHBE, EGFR, PPP2R1B, SPAST, CCNB1, TMEM39B, NKX2-1, PEG3, BAIAP2L2, SCGB1A1, PI4K2A, CPTP, ROBO1, RPGRIP1L, FBH1, BBOX1, FKBP7, SLC15A2, RBIS, STARD10, ENTR1, ANAPC11, TNFRSF4, MIS18BP1, TNKS, CLIC4, EFEMP1, SCP2D1, RUVBL2, ATP1A3, BBS9, APOA4, CDKN2C, CACNA1C, GTF2H2, SLC14A1, NET1, SNRPD1, CDK1, MBD2, SARDH, STK39, RAB38, CD207, ADRA1A, AFF1, ADNP, NOS3, OR8G3, PDXP, KLHL12, GRM7, WFDC12, ELANE, STX12, KRAS, GAPDH, HNRNPR, AGER, SMARCA5, PKD2, MSH3, EEF1A1, FBXW4, ITIH2, ANXA2, TWIST1, UAP1, IL13RA2, TM7SF2, FAM162A, RND2, GDNF, CYP11B1, FBXL15, DMTN, CDK14, SOSTDC1, FGF13, RFC4, MYPOP, IL2RG, TRIP11, CARD9, NT5E, CD3G, FFAR4, SNAI1, DDOST
Column: pone.0200003.s006.txt--Unnamed_212

Genes (724): ARSF, DPYSL2, KIT, NLRP1, DPH6, GRINA, H1-10, CLOCK, BMPR1B, SHC1, TRMT5, KISS1R, RPL38, TCIM, SERPINB9, SLC6A2, PSMD8, NDC1, PIP5KL1, XCL1, CTF1, PCDHB2, TNRC6B, ERBB4, DLGAP1, FASLG, CASP8, TRAPPC10, PREX1, ABI1, APC, MCRS1, POC1B, SKP1, PUM2, CYP1B1, NFATC4, NEURL1, UBE2C, B9D1, TOP1, DRAM1, ZFP36, STIMATE, CNEP1R1, WNT3, CCR7, MEF2C, HDHD5, NFKBIA, IFT25, FBXW11, HSPD1, PSRC1, WIPF2, SYNGR1, HNRNPD, SYT17, HLA-DRB5, MARK4, SNAP91, NKX2-1, CLIC2, TUBGCP5, CDC20, PAX9, CNR1, H2AC18, CNOT12, SLC22A5, SP7, YBX1, RTEL1, AGL, TMEM37, FFAR4, IL15RA, PDRG1, SLC17A8, BBS4, VASN, PLIN1, HOXD8, LYG1, CACNG3, DYM, SOCS1, HRG, PAX2, H3C8, CDS1, PIH1D1, ALDOB, SGO2, AGER, BMP7, EGFR, RPL21, MICA, USP16, PDGFB, OBSCN, NUP98, CCNC, RAMP3, RASGRF1, MMP19, AKT2, GIPC1, VEGFD, BAZ1B, BLOC1S2, PSEN2, PLXNB3, ADI1, HLA-G, OR51L1, NGF, ABCA6, SETD9, PSMB2, AGT, DUT, C1S, RXRA, DUOXA2, NDUFS5, P2RX2, INHBA, FSTL3, ULK1, RRP36, SMAD1, SYK, OR4D6, LIN7A, NPY1R, MTOR, JAK1, APOL1, NEFH, NR2E1, SPRY1, POC1A, MYF6, OR56A1, MYOZ1, GPAT4, NEK2, HNRNPA0, NEK3, PLA2R1, PDE10A, SMAD4, NEDD4, FGA, PLCD4, BARX1, SERPINF2, CSGALNACT2, KANSL3, SHH, AQP9, DCTN6, NET1, DKK1, ACTR2, MYO1C, TEFM, CYP4F22, ICOS, CDK18, NUP133, ITGB1, DARS2, PSTPIP1, ARRDC3, OR5AK2, SLC1A4, BLOC1S1, SRGAP2, MRPL50, CX3CR1, PARK7, HNRNPK, PYCR1, CCNB1, RHOA, AP3B1, GPI, PCID2, VAV1, NFKB1, CDK5, ADM, NBN, KLF4, FBXO6, LMF1, ADGRA1, MAP6D1, GAL3ST2, MICB, MRPS18B, RFC5, TRAM1, WDR81, EXOSC6, TXNDC11, LAYN, KCND2, MITD1, NMRK2, UPF1, COX10, PINK1, PI4K2A, DRD3, IL6, SLC9A1, SIRPG, SNRPD2, KRT74, DCTN2, SYT9, SLX1B, ITGB3, ZCRB1, RPAP2, GNG13, GORASP1, RGS10, PLA2G2A, RHOH, PGAM2, IL17RA, THBS4, KDF1, ERRFI1, KITLG, EP300, FABP1, STK4, SRF, DOCK7, H3C11, CSPG4, IDH1, PRELID1, CCL18, AURKAIP1, APOBR, SPO11, TCP1, TCF12, FAM20B, DPY19L1, SLC6A6, ST3GAL2, TRIP12, PTGS2, PNPLA6, SFRP2, SLC7A7, NUP43, ATOH8, OR9G9, ERCC6, FZD10, OR5M8, PGM2L1, CORO1A, USP4, TP53, HIF1A, XRCC3, CUL2, ABCB6, OR5P2, CUL7, PCIF1, CYTH3, PLAU, THY1, SYPL2, PIK3CB, SLC1A6, MTA1, GPX6, ATP6V1D, NUP85, CTBP2, RNF5, N4BP2L2, DEFB108B, NOS1AP, RBM14, GINS2, DYNLT1, RBM6, CRYBA4, TAS2R4, EMX1, MYOF, ACTA2, APOE, CSNK1D, EDN1, NDEL1, RAP1A, LDB1, SMC1B, KLHL5, CERK, PSMB5, CHAC1, JMJD6, TRPV4, CD300LG, AVPR2, SOX17, C8orf44-SGK3, MYOD1, SLC39A12, TWF2, ALAD, PRKCD, ACSS1, KAT2B, MSN, ABI3BP, PPM1K, XBP1, COX4I2, MRAS, SKI, PAQR3, CMA1, DAG1, TNFSF11, WNT5B, TTC8, NOTCH1, LIPM, PRKACA, KAT5, DAPK1, COX8A, RPS26, SLC1A3, AFP, SLC25A33, CETP, ANGPT1, RPS3, CHRNB2, BCL10, PTGER3, EPN1, ARHGEF1, ENTPD3, VPS35, FUT4, NCAM1, NECTIN4, IFT88, NOLC1, NOX4, BAK1, SYN1, RNPEP, TGFBR2, FLNA, SLC25A20, CTNNAL1, HNMT, NR1I2, CCDC85B, PP2D1, RPGRIP1L, PRKX, ADPRH, COPG1, NRXN1, SPAG5, CTTN, SNW1, ACOX3, TRIB3, CTNNB1, TRPA1, CPNE3, EIF3J, SSTR4, STN1, BPTF, DUOX2, H1-7, TACR1, EEF1A2, SPRED2, GATA3, GATA2, CTNNA3, JPH3, C1QC, TOR1A, KRAS, SNAP47, CAV2, GLRA2, ZC3H12A, NTRK2, AP1M2, OIP5, INTS7, SLC24A1, USP1, SEMA3G, PRKN, CA9, HOXA9, EIF3I, CDK6, PTGER2, RAB23, PRC1, SMARCE1, SLC11A1, OR9I1, CHMP1A, INF2, RBX1, BMP10, SERPINF1, MYO7A, CASP3, STX1B, MKNK1, SFTPA2, APOB, CNPPD1, ID2, ARID1B, FAS, ERN2, MECP2, EBF1, CTSL, SPPL2B, GALNT7, SLC17A3, KIF11, SLC12A1, PDCD1, LIPC, GPR3, MRPL44, NACC2, TRAK2, CHST11, CATSPER1, RNF128, PTAFR, RPS21, SEMA3E, DLG1, USP6NL, UPK1A, RRAGD, GPER1, ATP5PF, NME6, KCNJ11, REG3A, APPL1, ADRA2C, MKKS, GCFC2, NDUFB10, DHH, WDR1, FOXO3, PFN2, VASP, STAT1, FHL2, AP2A1, NLGN3, RPS29, HOMER1, OAZ1, PCLO, CDKN1A, ATP6V1A, AK8, GNL3, SEH1L, FBXO32, RHOD, SREBF2, OPRM1, NCR3, YBX2, BAG4, PRKCH, EIF4E, CHEK2, EGF, IL1B, SFN, ACTN2, H3-4, WNT3A, RAE1, ASTL, AIFM1, GSK3B, SHANK3, ZNF675, RASA3, HLA-DPA1, B4GALNT1, CADM1, POT1, TRIM8, CXCR2, A2M, GBF1, EBI3, JAK2, EXOSC1, C8G, RPS27A, RIC3, HP, CXCL16, MAPKAPK2, SLC4A8, TG, TEX13A, NMU, ITGA3, MARF1, KCNK7, USP9X, PRKCQ, NDST1, IMPA2, PGLYRP1, YWHAG, FZD5, GPR179, FAIM2, C1orf210, TULP1, ZEB2, RAPSN, KRTAP13-1, KCNN4, MYO1E, CD24, TPR, SLC17A1, GAS6, RSPH4A, TAOK2, PPARG, RBKS, EIF2B2, PPP1R27, ANXA5, ZG16B, TPCN2, ACADVL, PIK3C2B, LSM1, PREX2, MAPK4, PIWIL2, FOXA2, ADH7, HMGCL, ATF4, DNM2, CALM3, NSDHL, TP53RK, DEAF1, ZMYM1, BMAL1, ATP6V1F, AHR, PITX2, PABPC1, AQP4, CLN5, CACUL1, NKD2, TUBG1, ERBB3, MISP, PAFAH1B1, BMP4, SCARF1, RPL34, PPP1CC, SLFN11, SIPA1L3, ACTG2, SYTL4, LRP6, ARL6, CGAS, ZNF79, ARHGEF3, APBA2, TRIM21, CPA4, GAB1, PARD6B, ARHGAP26, GRIN1, IL23A, MAPK14, NRP2, PATZ1, PCSK5, IFT54, SLFN14, MAP3K11, GLP1R, SNCA, OR10AD1, DAZAP1, TRIM6, PTN, NDUFA1, MRPL39, SPON2, MAPK11, ENTR1, ZNF92, ARIH2, RAMP2, LRPPRC, RNF6, PCDH8, AGTR1, GRAP2, RUNX2, C3, ECM1, PRKAA1, KMO, CEP76, TARBP1, SRC, TBATA, TP63, SLC44A1, GNLY, ADORA2A, MRPL18, TRAF4, ATG7, ATP8A2, ADAMTS8, RBM22, DRD2, NSMF, CALCR, F2RL3, SUPV3L1, ARC, SDR16C5, MGLL, GPR4, DYDC1, CHSY1, SPACA3, PRKDC, ARHGEF7, TMEM59, LIG4, CASP14, SPAG4, GHR, NR2F2, FIGN, CERS1, TAF8, TBC1D5, SHPRH, GRN, GUCY1A1, VDAC2, CRHBP, PLS1, CCNA2, OR13C2, PADI2, RHBG, GIMAP1, NDUFA6, BRD8, RAB34, AHCTF1, POLR1A, SHISA7, USP31, ADORA1, YAP1, RALB, CACNG5, PRKCA, CD247, VCPKMT, TNFRSF8, RAB11FIP4, PRDM1, SIRT1, ATP6V0A1, HSP90AA1
Column: pone.0200003.s006.txt--Unnamed_213

Paper: PMC6049916 (part 68 of 145)
